Paper: PMC13761474
Gene lists read by software from the paper's tables and supplementary files (Rummagene). Names were converted to human gene symbols, whatever the organism studied; row order is not kept.

Column: v1.xml-Table_1-Gene_Alteration
Genes (8): AKT1, CDH1, ESR1, FOXA1, NF1, PIK3CA, PTEN, TBX3
